Paper: PMC3358697
Source: Rummagene, which extracts columns of genes from supplementary tables. Genes are given as human symbols even where the study used another organism, and not in the table's order.

Column: v1.xml-Table_1-Gene_Product
Genes (7): CARD9, STAT3, IL17F, TYK2, AIRE, STAT1, IL17RA
